Paper: PMC12576890
Gene lists read by software from the paper's tables and supplementary files (Rummagene). Names were converted to human gene symbols, whatever the organism studied; row order is not kept.

Column: Table_1.xlsx-Table_S3-Unnamed_5
Genes (21): ARPC2, ARPC3, ARPC4, ARPC5, ATG10, ATG13, ATG3, ATG5, BECN1, PIK3C3, PRB1, RB1CC1, ULK1, VPS11, VPS16, VPS18, VPS33A, VPS39, VPS41, VPS8, WIPI1
